Gene lists read by software from the paper's tables and supplementary files (Rummagene). Names were converted to human gene symbols, whatever the organism studied; row order is not kept.

Genes (1487): AATF, ABCA2, ABCB9, ABCC1, ABHD2, ABHD4, ABL1, ABL2, ACAA2, ACACA, ACER2, ACKR3, ACO1, ACP2, ACP5, ACSF2, ACSL1, ACSL3, ACSL4, ACSL5, ACSL6, ACVR1, ACVR1B, ADCY10, ADGRE2, ADGRG1, ADORA1, ADPRS, ADRA1A, ADRB2, AEN, AFP, AGA, AGER, AGT, AGTR2, AIFM1, AIFM2, AIM2, AIRE, AKR1C1, AKR1C2, AKR1C3, AKT1, AKT2, AKT3, ALOX12, ALOX15, ALOX5, AMBRA1, ANGPTL2, ANGPTL4, ANKRD13C, ANXA5, ANXA6, AP1B1, AP1G1, AP1M1, AP1M2, AP1S1, AP1S2, AP1S3, AP3B1, AP3B2, AP3D1, AP3M1, AP3M2, AP3S1, AP3S2, AP4B1, AP4E1, AP4M1, AP4S1, APAF1, APOBEC3G, APPL1, AR, ARF1, ARF6, ARHGEF2, ARHGEF7, ARL6IP5, ARL8B, ARMC10, ARRB2, ARSA, ARSB, ARSG, ASAH1, ASAH2, ATF3, ATF4, ATF6, ATG101, ATG13, ATG14, ATG2A, ATG2B, ATG5, ATG7, ATM, ATP10B, ATP13A2, ATP23, ATP2A1, ATP2A3, ATP5IF1, ATP5MC3, ATP6AP1, ATP6V0A1, ATP6V0A2, ATP6V0A4, ATP6V0B, ATP6V0C, ATP6V0D1, ATP6V0D2, ATP6V0E1, ATP6V0E2, ATP6V1A, ATP6V1B1, ATP6V1B2, ATP6V1C1, ATP6V1C2, ATP6V1D, ATP6V1E1, ATP6V1E2, ATP6V1G1, ATP6V1G2, ATP6V1H, ATP7A, ATP7B, AUP1, AURKA, AVP, BACH1, BAD, BAG1, BAG3, BAG5, BAG6, BAK1, BAX, BBC3, BCAP31, BCAR1, BCL10, BCL2, BCL2A1, BCL2L1, BCL2L10, BCL2L11, BCL2L12, BCL2L14, BCL2L15, BCL2L2, BCL3, BCLAF1, BDKRB2, BDNF, BECN1, BID, BIK, BIRC2, BIRC3, BIRC5, BIRC6, BLK, BLOC1S1, BLOC1S2, BMF, BMP4, BMP5, BMP6, BMPR1B, BNIP3, BNIP3L, BOK, BORCS5, BORCS6, BRAF, BRCA1, BRCA2, BRMS1, BRSK2, BSG, BST2, BTK, C9orf72, CA9, CAAP1, CALCOCO2, CALR, CAMK2B, CAMKK2, CAMP, CAPN1, CAPN2, CAPNS1, CARS1, CASP1, CASP10, CASP12, CASP2, CASP3, CASP4, CASP5, CASP6, CASP7, CASP8, CASP8AP2, CASP9, CAV1, CBL, CBS, CCAR2, CCDC178, CCK, CCN1, CCN2, CCN6, CCND1, CCR4, CCR7, CD14, CD151, CD164, CD24, CD27, CD28, CD300A, CD36, CD38, CD3E, CD4, CD44, CD5, CD63, CD68, CD70, CD74, CD84, CD8A, CD8B, CDC37, CDC42, CDCP1, CDH1, CDH2, CDH3, CDIP1, CDK11A, CDK11B, CDK4, CDK5, CDK5R1, CDK6, CDKN1A, CDKN1B, CDKN2A, CDKN2D, CDKN3, CEACAM1, CEACAM3, CEACAM5, CEACAM6, CEBPB, CEMIP, CFD, CFLAR, CHAC1, CHCHD10, CHEK2, CHGA, CHMP1A, CHMP2A, CHMP2B, CHMP3, CHMP4A, CHMP4B, CHMP4C, CHMP5, CHMP6, CHMP7, CHUK, CIB1, CIDEB, CISD1, CISD2, CLDN1, CLEC16A, CLN3, CLN5, CLNK, CLTA, CLTB, CLTC, CLTCL1, CLU, COA8, COL13A1, COL2A1, COL4A2, CP, CPEB2, CPLX2, CPT1A, CPTP, CRADD, CREB3, CREB3L1, CRH, CRIP1, CRYAB, CS, CSF1, CSF2, CSF3, CSNK2A1, CSNK2A2, CSPG4, CTDSP2, CTH, CTNNA1, CTNNB1, CTNND1, CTNS, CTSA, CTSB, CTSC, CTSD, CTSE, CTSF, CTSG, CTSH, CTSK, CTSL, CTSO, CTSS, CTSV, CTSW, CTSZ, CTTN, CUL1, CUL2, CUL3, CUL4A, CUL5, CX3CL1, CX3CR1, CXCL1, CXCL12, CXCL8, CXCR3, CXCR4, CYBB, CYCS, CYLD, CYP1B1, DAB2IP, DAP, DAP3, DAPK1, DAPK2, DAPK3, DAPL1, DAXX, DBH, DBT, DCC, DCN, DDIAS, DDIT3, DDIT4, DDRGK1, DDX3X, DDX47, DDX5, DEDD, DEDD2, DEF8, DELE1, DEPDC5, DEPP1, DEPTOR, DHRSX, DIABLO, DIAPH1, DIDO1, DLAT, DLD, DLST, DNAJA1, DNAJC10, DNASE2, DNASE2B, DNM1L, DOCK1, DPF2, DPP4, DRAM1, DRAM2, DSTYK, DYRK2, E2F1, E2F2, EDA2R, EDIL3, EEF1A1, EEF1A2, EEF2K, EGF, EGFR, EIF2AK2, EIF2AK3, EIF2AK4, EIF2S1, EIF4G1, EIF4G2, ELANE, ELAPOR1, ELK1, ELL3, EMC2, ENO1, ENTPD1, ENTPD4, EP300, EPHA2, EPHB6, EPM2A, EPO, ERBB2, ERBB3, ERCC4, ERCC6, ERN1, ERN2, ERO1A, ERP29, ETV4, EXOC1, EXOC4, EXOC7, EXOC8, EYA1, EYA2, EYA3, EYA4, EZH2, EZR, FADD, FADS2, FAF1, FAIM, FAIM2, FAM162A, FANCD2, FAS, FASLG, FASN, FASTK, FBH1, FBXL2, FBXO7, FBXW7, FDFT1, FDX1, FEM1B, FER, FERRY3, FES, FEZ1, FEZ2, FGA, FGB, FGF10, FGF2, FGFR1, FGFR3, FGG, FGR, FHIT, FIGNL1, FIS1, FLCN, FN1, FNIP2, FOXF1, FOXK1, FOXK2, FOXO1, FOXO3, FOXP3, FSTL1, FTH1, FTL, FTMT, FUCA1, FXN, FYCO1, FYN, FZD5, FZD9, G0S2, G6PC2, G6PD, GAA, GAB2, GABARAP, GALC, GALNS, GAPDH, GATA1, GATA2, GATA4, GBA1, GCC2, GCLC, GCLM, GCSH, GDF2, GDNF, GFAP, GFRAL, GGA1, GGA2, GGA3, GGCT, GHITM, GIT1, GLA, GLB1, GLI2, GLO1, GLS, GLS2, GLUD1, GLUD2, GM2A, GNAI2, GNAI3, GNPTAB, GNPTG, GNS, GOLGA2, GOT1, GPER1, GPR137, GPR137B, GPR15, GPR153, GPSM1, GPX1, GPX4, GRHL2, GRINA, GSDMA, GSDMB, GSDMC, GSDMD, GSDME, GSK3A, GSK3B, GSKIP, GSS, GSTP1, GUSB, GZMB, HACD2, HAVCR2, HAX1, HDAC1, HDAC6, HERC1, HERPUD1, HEXA, HEXB, HGF, HGS, HGSNAT, HIC1, HIF1A, HINT1, HIP1, HIP1R, HIPK1, HIPK2, HK2, HMCN1, HMGA1, HMGB1, HMGB2, HMGCR, HMOX1, HNRNPK, HPS6, HRAS, HRC, HRK, HSBP1, HSP90AA1, HSP90B1, HSPA1A, HSPA1B, HSPA5, HSPA8, HSPB1, HSPB8, HTR2B, HTRA1, HTRA2, HTT, HUWE1, HYAL1, HYAL2, HYOU1, ICAM1, IDS, IDUA, IFI16, IFI27, IFI27L1, IFI27L2, IFI6, IFNA1, IFNAR1, IFNAR2, IFNB1, IFNG, IFNGR1, IFNGR2, IGF1, IGF1R, IGF2R, IKBKB, IKBKE, IKBKG, IL10, IL10RA, IL12A, IL13, IL13RA2, IL17A, IL17RA, IL18, IL19, IL1A, IL1B, IL1R1, IL1RAP, IL2, IL20RA, IL33, IL4, IL4R, IL6, IL6R, IL7, ILK, INCA1, ING2, ING5, INHBA, INHBB, INS, INSRR, IQGAP1, IREB2, IRF1, IRF2, IRF9, IRGM, ITGA2, ITGA3, ITGA4, ITGA5, ITGA6, ITGA8, ITGAM, ITGAV, ITGB1, ITGB3, ITGB4, ITM2C, ITPR1, ITPR3, ITPRIP, IVNS1ABP, JAK1, JAK2, JAK3, JMY, JUN, KAT5, KAT8, KDM1A, KDM3A, KDM4A, KDR, KEAP1, KIF1B, KIF25, KIF2C, KIT, KITLG, KL, KLF12, KLHL22, KLHL3, KRAS, KRT18, KRT8, KXD1, LACRT, LAMA3, LAMB3, LAMC2, LAMP1, LAMP2, LAMP3, LAMTOR1, LAMTOR2, LAMTOR3, LAMTOR4, LAMTOR5, LAPTM4A, LAPTM4B, LAPTM5, LARP1, LAT, LAT2, LATS1, LCK, LEP, LEPR, LGALS1, LGALS12, LGALS3, LGALS8, LGALS9, LGMN, LIAS, LIPA, LIPT1, LIPT2, LMO3, LPAR1, LPAR2, LPCAT3, LRP1, LRRK2, LRSAM1, LTB4R2, LTBR, LTF, LY96, LYN, LZTS1, M6PR, MADD, MAEL, MAGEA3, MAN2B1, MANBA, MAP1LC3A, MAP1LC3B, MAP1LC3C, MAP2K1, MAP2K2, MAP2K5, MAP3K5, MAP3K7, MAP6, MAPK1, MAPK11, MAPK14, MAPK15, MAPK3, MAPK7, MAPK8, MAPK8IP1, MAPK8IP2, MAPK9, MAPT, MARCHF7, MARK4, MAVS, MAZ, MCL1, MCOLN1, MCU, MDM2, MEFV, MEGF11, MELK, MET, MFF, MFN2, MFSD8, MGAT5, MIA, MID2, MIF, MILR1, MKNK2, MLH1, MLKL, MLLT11, MLST8, MMP1, MMP11, MMP13, MMP2, MMP9, MNT, MNX1, MOAP1, MPO, MPV17L, MRGPRX2, MRTFA, MSH2, MSH6, MSLN, MSX1, MT1G, MT3, MTA1, MTCL1, MTCL2, MTCL3, MTDH, MTF1, MTM1, MTMR3, MTMR4, MTMR8, MTMR9, MTOR, MTUS2, MUC1, MUL1, MYBBP1A, MYC, MYD88, MYH14, MYH9, MYLK, MYO5A, NACC2, NAGA, NAGLU, NAGPA, NANOS3, NAPSA, NAT1, NBN, NCK1, NCK2, NCOA4, NDEL1, NDUFA13, NDUFS3, NEDD4, NEU1, NFATC4, NFE2L2, NFKB1, NFS1, NGF, NGFR, NHERF1, NKX3-1, NLE1, NLRC4, NLRP1, NLRP2, NLRP3, NLRP6, NLRP7, NME5, NMT1, NOC2L, NOD1, NOD2, NOG, NOL3, NONO, NOS3, NOTCH1, NOTCH3, NOX1, NOX3, NOX4, NPC1, NPC2, NPRL2, NQO1, NR4A2, NR4A3, NRAS, NRBP2, NT5C, NT5E, NTF3, NTRK1, NTRK2, NUPR1, OGG1, OLFM3, OPA1, OPTN, ORMDL3, OSBPL7, OTUB1, P2RX4, P2RX7, P4HB, PADI4, PAFAH1B2, PAK1, PAK2, PAK3, PAK4, PAK5, PARK7, PARP1, PARP2, PAWR, PBK, PCBP1, PCBP2, PCGF2, PCK2, PDCD10, PDCD4, PDCD5, PDCD6, PDCD6IP, PDGFB, PDGFRB, PDHA1, PDHB, PDIA3, PDK1, PDK2, PDK4, PDPK1, PDX1, PEA15, PEBP1, PELI3, PERP, PF4, PFKFB3, PGAM5, PGD, PHB1, PHB2, PHF23, PHIP, PHKG2, PHLDA2, PHLDA3, PI4KB, PIAS4, PIDD1, PIH1D1, PIK3C2A, PIK3C3, PIK3CA, PIK3CB, PIK3CD, PIK3CG, PIK3R1, PIK3R2, PIK3R3, PIKFYVE, PIM2, PIN1, PINK1, PIP4K2A, PIP4K2B, PIP4K2C, PIP4P1, PJVK, PLA2G15, PLA2G3, PLA2G4A, PLA2G7, PLAGL2, PLAT, PLAU, PLAUR, PLCG1, PLEKHF1, PLEKHM1, PLEKHM2, PLG, PLK1, PLK2, PLK3, PLPP2, PLSCR3, PMAIP1, PML, POLB, POLDIP2, POU4F1, POU4F2, PPARD, PPARG, PPIA, PPID, PPIF, PPM1F, PPP1CA, PPP1R13B, PPP1R15A, PPP2CA, PPP2R1A, PPP2R1B, PPP2R2A, PPP2R2D, PPP2R5A, PPP3CA, PPP3CC, PPP3R1, PPT1, PPT2, PRAG1, PRDX2, PRDX4, PRELID1, PRF1, PRKAA1, PRKAA2, PRKAB1, PRKAB2, PRKACA, PRKACG, PRKAG1, PRKAG2, PRKAG3, PRKCA, PRKCB, PRKCD, PRKCI, PRKCQ, PRKCZ, PRKD1, PRKDC, PRKN, PRKRA, PRNP, PRODH, PROM2, PRP4K, PRTN3, PSAP, PSAPL1, PSEN1, PSMD10, PSME3, PTEN, PTGDR, PTGDS, PTGIS, PTGS2, PTH, PTHLH, PTK2, PTK2B, PTK6, PTPMT1, PTPN1, PTPN11, PTPN2, PTPN22, PTPRC, PTRH2, PTTG1IP, PYCARD, QARS1, QSOX1, RAB34, RAB39B, RAB3A, RAB3GAP1, RAB3GAP2, RAB7A, RAB8A, RAC1, RAC2, RACK1, RAD9A, RAF1, RALB, RANBP9, RASIP1, RB1, RB1CC1, RBCK1, RBL2, RELA, RET, RETREG1, RETREG3, RFFL, RGR, RHEB, RHOA, RHOB, RHOG, RHOT1, RHOT2, RIPK1, RIPK2, RIPK3, RMC1, RNF146, RNF152, RNF181, RNF183, RNF186, RNF31, RNF34, RNF41, RNF5, ROCK1, RPL11, RPL26, RPL8, RPS27L, RPS3, RPS6KB1, RPS7, RPTOR, RRAGA, RRAGB, RRAGC, RRAGD, RRP8, RTKN2, RTL10, RUBCN, RUBCNL, RUFY4, RYR1, RYR2, S100A13, S100A4, S100A8, S100A9, SAT1, SAT2, SATB1, SCAF11, SCARB2, SCFD1, SCG2, SCN2A, SCOC, SCRT2, SDCBP, SEC22B, SELENOK, SELENOS, SEMA7A, SENP1, SEPTIN4, SERINC3, SERPINA1, SERPINE1, SESN1, SESN2, SESN3, SFN, SFPQ, SFRP1, SFRP2, SGMS1, SGPL1, SGPP1, SGSH, SH3BP4, SH3GLB1, SH3RF1, SHARPIN, SHC1, SHH, SHISA5, SIAH1, SIAH2, SIK1, SIK2, SIRPA, SIRT1, SIRT2, SIRT3, SIVA1, SKIL, SKP2, SLC11A1, SLC11A2, SLC17A5, SLC1A5, SLC25A5, SLC2A1, SLC31A1, SLC35F6, SLC38A9, SLC39A14, SLC39A8, SLC3A2, SLC40A1, SLC7A11, SLC8A1, SMAD3, SMAD4, SMCR8, SMG1, SMPD1, SNAI1, SNAI2, SNAP23, SNAPIN, SNCA, SNRNP70, SNW1, SNX16, SNX32, SNX4, SNX5, SNX6, SOD1, SOD2, SORL1, SORT1, SP1, SP100, SPAG9, SPATA2, SPHK2, SPIB, SPINK1, SPTLC1, SPTLC2, SQLE, SQSTM1, SRC, SREBF1, SREBF2, SRPX, SST, SSTR3, SSTR5, STAT1, STAT2, STAT3, STAT4, STAT5A, STAT5B, STAT6, STBD1, STEAP3, STING1, STK11, STK24, STK25, STK3, STK4, STRADB, STUB1, STX4, STXBP1, STXBP2, STYXL1, SUMF1, SUPT5H, SVIP, SYK, SYNPO2, SYTL4, SYVN1, TAAR5, TAAR9, TAB2, TAB3, TAF9, TAF9B, TBC1D14, TBC1D25, TBK1, TCF7L2, TCIRG1, TERT, TEX264, TF, TFDP1, TFDP2, TFEB, TFPT, TFRC, TGFB1, TGFB2, TGFBR1, THBS1, TICAM1, TICAM2, TIGAR, TIMM50, TIMP1, TIMP3, TIRAP, TLE1, TLE5, TLK2, TLN1, TLR2, TLR3, TLR4, TM2D1, TMBIM1, TMBIM6, TMC8, TMEM102, TMEM106B, TMEM109, TMEM117, TMEM14A, TMEM150A, TMEM150B, TMEM150C, TMEM161A, TMEM39A, TMEM39B, TMEM59, TNF, TNFAIP3, TNFRSF10A, TNFRSF10B, TNFRSF10C, TNFRSF12A, TNFRSF19, TNFRSF1A, TNFRSF1B, TNFRSF25, TNFSF10, TNFSF12, TNK2, TOMM7, TOPORS, TP53, TP53BP2, TP53INP1, TP53INP2, TP63, TP73, TPCN1, TPCN2, TPD52L1, TPM1, TPP1, TPT1, TRADD, TRAF1, TRAF2, TRAF5, TRAF7, TRAP1, TREM2, TRIAP1, TRIB3, TRIM13, TRIM14, TRIM21, TRIM22, TRIM27, TRIM31, TRIM32, TRIM34, TRIM38, TRIM39, TRIM5, TRIM6, TRIM65, TRIM68, TRIM8, TRIML1, TRIML2, TRPM7, TSC1, TSC2, TSG101, TSLIG3A, TSPO, TUBB3, TWIST1, TXNDC12, TYK2, TYROBP, UACA, UBA5, UBB, UBE2C, UBE2K, UBE2U, UBE4B, UBQLN1, UBQLN2, UBQLN4, UCHL1, UFC1, UFL1, UFM1, ULK1, UMOD, UNC13D, UNC5B, UQCRC1, URI1, USP10, USP13, USP21, USP28, USP30, USP33, USP36, USP47, UVRAG, VAMP7, VAMP8, VDAC1, VDAC2, VDAC3, VEGFA, VNN1, VPS13C, VPS13D, VPS26A, VPS26B, VPS33A, VPS33B, VPS35, VPS37A, VPS4A, VTN, WAC, WASHC1, WDFY3, WDR24, WDR35, WDR41, WDR6, WDR81, WIPI2, WNT4, WWOX, XBP1, XIAP, YAP1, YBX3, YWHAB, YWHAE, YWHAG, YWHAH, YWHAQ, YWHAZ, ZBP1, ZBTB7A, ZC3H12A, ZC3HC1, ZDHHC3, ZEB1, ZEB2, ZFYVE16, ZKSCAN3, ZMPSTE24, ZMYND11, ZNF205, ZNF304, ZNF32, ZNF385A, ZNF385B, ZNF622, ZSWIM2
Column: Table3.xlsx-Sheet1-Apoptosis

Genes (1133): AADAT, AARS2, AASS, ABAT, ABCA9, ABCB10, ABCB6, ABCB7, ABCB8, ABCD1, ABCD2, ABCD3, ABHD10, ABHD11, ACAA1, ACAA2, ACACA, ACACB, ACAD10, ACAD11, ACAD8, ACAD9, ACADL, ACADM, ACADS, ACADSB, ACADVL, ACAT1, ACCS, ACLY, ACO2, ACOD1, ACOT11, ACOT13, ACOT2, ACOT7, ACOT9, ACP6, ACSF2, ACSF3, ACSL1, ACSL6, ACSM1, ACSM2A, ACSM2B, ACSM3, ACSM4, ACSM5, ACSS1, ACSS3, ADCK1, ADCK2, ADCK5, ADCY10, ADHFE1, AFG1L, AFG3L2, AGK, AGMAT, AGPAT4, AGPAT5, AGXT, AGXT2, AHCYL1, AIFM1, AIFM2, AIFM3, AK2, AK3, AK4, AKAP1, AKAP10, AKR1B10, AKR7A2, ALAS1, ALAS2, ALDH18A1, ALDH1B1, ALDH1L1, ALDH1L2, ALDH2, ALDH3A2, ALDH4A1, ALDH5A1, ALDH6A1, ALDH7A1, ALDH9A1, ALKBH1, ALKBH7, AMACR, AMT, ANGEL2, ANTKMT, APEX1, APOO, APOOL, ARF5, ARG2, ARL2, ARMC10, ARMCX1, ARMCX2, ARMCX3, ARMCX6, ASPNAT, ATAD1, ATAD3A, ATAD3B, ATP23, ATP5F1A, ATP5F1B, ATP5F1C, ATP5F1D, ATP5F1E, ATP5IF1, ATP5MC1, ATP5MC2, ATP5MC3, ATP5ME, ATP5MF, ATP5MF-PTCD1, ATP5MG, ATP5MJ, ATP5MK, ATP5PB, ATP5PD, ATP5PF, ATP5PO, ATPAF1, ATPAF2, ATPSCKMT, AUH, AURKAIP1, BAD, BAK1, BAX, BBC3, BCAT2, BCKDHA, BCKDHB, BCKDK, BCL2, BCL2A1, BCL2L1, BCL2L10, BCL2L11, BCL2L13, BCL2L2, BCO2, BCS1L, BDH1, BID, BIK, BLOC1S1, BNIP3, BNIP3L, BOK, BOLA1, BOLA3, BPHL, C15orf61, C1QBP, C2orf69, C5orf63, C6orf136, C8orf82, CA5A, CA5B, CARS2, CASP3, CASP8, CASP9, CAT, CBR3, CBR4, CCDC127, CCDC51, CCDC90B, CDK5RAP1, CEP89, CHCHD1, CHCHD10, CHCHD2, CHCHD3, CHCHD4, CHCHD5, CHCHD6, CHCHD7, CHDH, CHPT1, CISD1, CISD3, CKMT1A, CKMT1B, CKMT2, CLPB, CLPP, CLPX, CLYBL, CMC1, CMC2, CMC4, CMPK2, COA1, COA3, COA4, COA5, COA6, COA7, COA8, COASY, COMT, COMTD1, COQ10A, COQ10B, COQ2, COQ3, COQ4, COQ5, COQ6, COQ7, COQ8A, COQ8B, COQ9, COX10, COX11, COX14, COX15, COX16, COX17, COX18, COX19, COX20, COX4I1, COX4I2, COX5A, COX5B, COX6A1, COX6A2, COX6B1, COX6B2, COX6C, COX7A1, COX7A2, COX7A2L, COX7B, COX7B2, COX7C, COX8A, COX8C, COXFA4, COXFA4L3, CPOX, CPS1, CPT1A, CPT1B, CPT1C, CPT2, CRAT, CRLS1, CROT, CRY1, CRYZ, CS, CSKMT, CYB5B, CYB5R3, CYC1, CYCS, CYP11A1, CYP11B1, CYP11B2, CYP24A1, CYP27A1, CYP27B1, D2HGDH, DAP3, DARS2, DBI, DBT, DCAKD, DCXR, DDX28, DECR1, DELE1, DGLUCY, DGUOK, DHODH, DHRS1, DHRS2, DHRS4, DHRS7B, DHTKD1, DHX30, DIABLO, DLAT, DLD, DLST, DMAC1, DMAC2, DMAC2L, DMGDH, DMPK, DNA2, DNAJA3, DNAJC11, DNAJC15, DNAJC19, DNAJC28, DNAJC30, DNAJC4, DNLZ, DNM1L, DTYMK, DUS2, DUT, EARS2, ECH1, ECHDC1, ECHDC2, ECHDC3, ECHS1, ECI1, ECI2, ECSIT, EFHD1, EHHADH, ELAC2, ENDOG, EPHX2, ERAL1, ETFA, ETFB, ETFBKMT, ETFDH, ETFRF1, ETHE1, EXD2, EXOG, FABP1, FAHD1, FAHD2A, FAM162A, FAM185A, FARS2, FASN, FASTK, FASTKD1, FASTKD2, FASTKD3, FASTKD4, FASTKD5, FBXL4, FDPS, FDX1, FDX2, FDXR, FECH, FH, FHIT, FIS1, FKBP10, FKBP8, FLAD1, FMC1, FOXRED1, FPGS, FTH1, FTMT, FUNDC1, FUNDC2, FXN, GADD45GIP1, GARS1, GATB, GATC, GATD3, GATM, GCAT, GCDH, GCSH, GDAP1, GFER, GFM1, GFM2, GHITM, GLDC, GLOD4, GLRX2, GLRX5, GLS, GLS2, GLUD1, GLUD2, GLYAT, GLYCTK, GOLPH3, GOT2, GPAM, GPAT2, GPD2, GPT2, GPX1, GPX4, GRHPR, GRPEL1, GRPEL2, GRSF1, GSR, GSTK1, GSTZ1, GTPBP10, GTPBP3, GTPBP6, GUF1, GUK1, HADH, HADHA, HADHB, HAGH, HAO2, HARS2, HCCS, HDHD3, HDHD5, HEBP1, HEMK1, HIBADH, HIBCH, HIGD1A, HIGD2A, HINT1, HINT2, HINT3, HMGCL, HMGCS2, HOGA1, HPDL, HSCB, HSD17B10, HSD17B4, HSD17B8, HSDL1, HSDL2, HSPA9, HSPD1, HSPE1, HTATIP2, HTD2, HTRA2, IARS2, IBA57, IDE, IDH2, IDH3A, IDH3B, IDH3G, IDI1, IFI27, IMMP1L, IMMP2L, IMMT, ISCA1, ISCA2, ISCU, ISOC2, IVD, KARS1, KGD4, KMO, KYAT3, L2HGDH, LACTB, LACTB2, LAP3, LARS2, LDHAL6B, LDHB, LDHD, LETM1, LETM2, LETMD1, LIAS, LIG3, LIPT1, LIPT2, LONP1, LRPPRC, LYPLA1, LYPLAL1, LYRM1, LYRM2, LYRM4, LYRM7, LYRM9, MACROD1, MAIP1, MALSU1, MAOA, MAOB, MARCHF5, MARS2, MAVS, MCAT, MCCC1, MCCC2, MCCD1, MCEE, MCL1, MCRIP2, MCU, MCUB, MCUR1, MDH2, ME2, ME3, MECR, METAP1D, METTL15, METTL17, METTL4, METTL5, METTL8, MFF, MFN1, MFN2, MGARP, MGME1, MGST1, MGST3, MICOS10, MICOS13, MICU1, MICU2, MICU3, MIEF1, MIEF2, MIGA1, MIGA2, MIMS1, MIMS2, MIPEP, MISO1, MIX23, MLYCD, MMAA, MMAB, MMADHC, MMUT, MOCS1, MPC1, MPC1L, MPC2, MPST, MPV17, MPV17L, MPV17L2, MRM1, MRM2, MRM3, MRPL1, MRPL10, MRPL11, MRPL12, MRPL13, MRPL14, MRPL15, MRPL16, MRPL17, MRPL18, MRPL19, MRPL2, MRPL20, MRPL21, MRPL22, MRPL23, MRPL24, MRPL27, MRPL28, MRPL3, MRPL30, MRPL32, MRPL33, MRPL34, MRPL35, MRPL36, MRPL37, MRPL38, MRPL39, MRPL4, MRPL40, MRPL41, MRPL42, MRPL43, MRPL44, MRPL45, MRPL46, MRPL47, MRPL48, MRPL49, MRPL50, MRPL51, MRPL52, MRPL53, MRPL54, MRPL55, MRPL57, MRPL58, MRPL9, MRPS10, MRPS11, MRPS12, MRPS14, MRPS15, MRPS16, MRPS17, MRPS18A, MRPS18B, MRPS18C, MRPS2, MRPS21, MRPS22, MRPS23, MRPS24, MRPS25, MRPS26, MRPS27, MRPS28, MRPS30, MRPS31, MRPS33, MRPS34, MRPS35, MRPS5, MRPS6, MRPS7, MRPS9, MRRF, MRS2, MSRA, MSRB2, MSRB3, MT-ATP6, MT-ATP8, MT-CO1, MT-CO2, MT-CO3, MT-CYB, MT-ND1, MT-ND2, MT-ND3, MT-ND4, MT-ND4L, MT-ND5, MT-ND6, MTARC1, MTARC2, MTCH1, MTCH2, MTERF1, MTERF2, MTERF3, MTERF4, MTFMT, MTFP1, MTFR1, MTFR1L, MTFR2, MTG1, MTG2, MTHFD1L, MTHFD2, MTHFD2L, MTHFS, MTIF2, MTIF3, MTO1, MTPAP, MTRES1, MTRF1, MTRF1L, MTRFR, MTX1, MTX2, MTX3, MUL1, MUTYH, MYG1, MYO19, NADK2, NAGS, NARS2, NAXD, NAXE, NBR1, NDUFA1, NDUFA10, NDUFA11, NDUFA12, NDUFA13, NDUFA2, NDUFA3, NDUFA5, NDUFA6, NDUFA7, NDUFA8, NDUFA9, NDUFAB1, NDUFAF1, NDUFAF2, NDUFAF3, NDUFAF4, NDUFAF5, NDUFAF6, NDUFAF7, NDUFAF8, NDUFB1, NDUFB10, NDUFB11, NDUFB2, NDUFB3, NDUFB4, NDUFB5, NDUFB6, NDUFB7, NDUFB8, NDUFB9, NDUFC1, NDUFC2, NDUFS1, NDUFS2, NDUFS3, NDUFS4, NDUFS5, NDUFS6, NDUFS7, NDUFS8, NDUFV1, NDUFV2, NDUFV3, NEU4, NFS1, NFU1, NGRN, NIF3L1, NIPSNAP1, NIPSNAP2, NIPSNAP3A, NIPSNAP3B, NIT1, NIT2, NLN, NLRX1, NME3, NME4, NME6, NMNAT3, NNT, NOA1, NOCT, NRDC, NSUN2, NSUN3, NSUN4, NT5DC2, NT5DC3, NT5M, NTHL1, NUBPL, NUDT13, NUDT19, NUDT2, NUDT5, NUDT6, NUDT8, NUDT9, OAT, OCIAD1, OCIAD2, OGDH, OGDHL, OGG1, OMA1, OPA1, OPA3, OSBPL1A, OSGEPL1, OTC, OXA1L, OXCT1, OXCT2, OXLD1, OXNAD1, OXR1, OXSM, PABPC5, PAICS, PAM16, PANK2, PARK7, PARL, PARS2, PC, PCBD2, PCCA, PCCB, PCK2, PDE12, PDE2A, PDF, PDHA1, PDHA2, PDHB, PDHX, PDK1, PDK2, PDK3, PDK4, PDP1, PDP2, PDPR, PDSS1, PDSS2, PET100, PET117, PEX11B, PGAM5, PGS1, PHB1, PHB2, PHYH, PICK1, PIF1, PIGBOS1, PINK1, PISD, PITRM1, PLD6, PLGRKT, PLPBP, PLSCR3, PMAIP1, PMPCA, PMPCB, PNKD, PNPLA8, PNPO, PNPT1, POLB, POLDIP2, POLG, POLG2, POLQ, POLRMT, PPA2, PPIF, PPM1K, PPOX, PPTC7, PRDX2, PRDX3, PRDX4, PRDX5, PRDX6, PRELID1, PRELID2, PRELID3A, PRELID3B, PREPL, PRIMPOL, PRKACA, PRKN, PRODH, PRODH2, PRORP, PRSS35, PRXL2A, PTCD1, PTCD2, PTCD3, PTGES2, PTGR3, PTPMT1, PTRH1, PTRH2, PUS1, PUSL1, PXMP2, PXMP4, PYCR1, PYCR2, PYURF, QDPR, QRSL1, QTRT1, RAB24, RAB5IF, RARS2, RBFA, RCC1L, RDH13, RDH14, RECQL4, REXO2, RFK, RHOT1, RHOT2, RIDA, RMDN1, RMDN3, RMND1, RNASEH1, ROMO1, RPIA, RPUSD3, RPUSD4, RSAD1, RTL10, RTN4IP1, SAMM50, SARDH, SARS2, SCO1, SCO2, SCP2, SDHA, SDHAF1, SDHAF2, SDHAF3, SDHAF4, SDHB, SDHC, SDHD, SDR39U1, SDSL, SELENOO, SEPTIN4, SERAC1, SERHL2, SETD9, SFXN1, SFXN2, SFXN3, SFXN4, SFXN5, SHMT2, SIRT3, SIRT4, SIRT5, SLC25A1, SLC25A10, SLC25A11, SLC25A12, SLC25A13, SLC25A14, SLC25A15, SLC25A16, SLC25A18, SLC25A19, SLC25A20, SLC25A21, SLC25A22, SLC25A23, SLC25A24, SLC25A25, SLC25A26, SLC25A27, SLC25A28, SLC25A29, SLC25A3, SLC25A30, SLC25A31, SLC25A32, SLC25A33, SLC25A34, SLC25A35, SLC25A36, SLC25A37, SLC25A38, SLC25A39, SLC25A4, SLC25A40, SLC25A41, SLC25A42, SLC25A43, SLC25A44, SLC25A45, SLC25A46, SLC25A47, SLC25A48, SLC25A5, SLC25A51, SLC25A52, SLC25A53, SLC25A6, SLC30A9, SLC8B1, SLIRP, SMDT1, SMIM20, SMIM8, SNAP29, SND1, SOD1, SOD2, SPATA19, SPATA20, SPG7, SPHK2, SPHKAP, SPIRE1, SPR, SPRYD4, SPTLC2, SQOR, SSBP1, STAR, STARD7, STOM, STOML2, STX17, STYXL1, SUCLA2, SUCLG1, SUCLG2, SUGCT, SUOX, SUPV3L1, SURF1, SYNJ2BP, TACO1, TAMM41, TARS2, TCAIM, TDRKH, TEFM, TFAM, TFB1M, TFB2M, THEM4, THEM5, THG1L, THNSL1, TIMCC, TIMM10, TIMM10B, TIMM13, TIMM17A, TIMM17B, TIMM21, TIMM22, TIMM23, TIMM29, TIMM44, TIMM50, TIMM8A, TIMM8B, TIMM9, TIMMDC1, TK2, TMEM11, TMEM126A, TMEM126B, TMEM143, TMEM14C, TMEM177, TMEM186, TMEM205, TMEM65, TMEM70, TMLHE, TOMM20, TOMM20L, TOMM22, TOMM34, TOMM40, TOMM40L, TOMM5, TOMM6, TOMM7, TOMM70, TOP1MT, TOP3A, TRAP1, TRIAP1, TRIT1, TRMT1, TRMT10C, TRMT2B, TRMT5, TRMT61B, TRMU, TRNT1, TRUB2, TSFM, TSPO, TST, TSTD1, TTC19, TUFM, TWNK, TXN2, TXNRD1, TXNRD2, UCP1, UCP2, UCP3, UNG, UQCC1, UQCC2, UQCC3, UQCC4, UQCR10, UQCR11, UQCRB, UQCRC1, UQCRC2, UQCRFS1, UQCRH, UQCRQ, USP30, VARS2, VDAC1, VDAC2, VDAC3, VPS13D, VWA8, WARS2, XPNPEP3, YARS2, YBEY, YME1L1, YRDC
Column: Table4.xlsx-Sheet4-symbol

Genes (55): ACADL, ALOX5, BCL2A1, CARS2, CD63, CDKN2D, CEBPB, CHMP2A, COX7B2, CUL3, DAPK2, DDIT3, ENTPD1, FADD, FN1, FOXO3, GLS2, HMGB2, HMGCR, HSDL2, HSPA1A, HTATIP2, IFNAR1, IL17RA, IL1R1, IL6R, ITPRIP, LAMP2, LYN, MAPK1, MKNK2, MRGPRX2, MSRB2, MTF1, NDEL1, NDUFB3, NLRX1, PFKFB3, PGD, PINK1, PMAIP1, PPIF, PRKCZ, PTEN, RAB7A, RALB, RRAGD, SH3GLB1, SLC40A1, SPAG9, STAT5B, TFEB, TLR4, VEGFA, ZFYVE16
Column: Table6.xlsx-cor_gene-symbol

Genes (26): BCL2A1, CD63, CEBPB, CUL3, DDIT3, FADD, FN1, FOXO3, HSPA1A, IFNAR1, IL17RA, IL1R1, IL6R, LAMP2, LYN, MAPK1, PINK1, PMAIP1, PPIF, PRKCZ, PTEN, RAB7A, RRAGD, STAT5B, TFEB, TLR4
Column: Table9.xlsx-hub_gene-symbol

Paper: PMC12075303
